Paper: PMC11719910
Source: Rummagene, which extracts columns of genes from supplementary tables. Genes are given as human symbols even where the study used another organism, and not in the table's order.

Column: cells-14-00012.nxml-Table_1-MCMs
Genes (7): MCM10, MCM2, MCM3, MCM4, MCM6, MCM7, MCM9
